Paper: PMC12638486
Gene lists read by software from the paper's tables and supplementary files (Rummagene). Names were converted to human gene symbols, whatever the organism studied; row order is not kept.

Column: 43556_2025_353_MOESM1_ESM.docx-12-Name
Genes (7): ACTB, AK1, CDK9, FPGS, SH2D3C, ST6GALNAC6, TOR2A
